Paper: PMC2809919
Gene lists read by software from the paper's tables and supplementary files (Rummagene). Names were converted to human gene symbols, whatever the organism studied; row order is not kept.

Column: main.nxml--Human_gene
Caption: A list of mouse models featuring esophageal atresia or tracheo-esophageal fistula is provided in **Table 3**  Knockout mouse models featuring esophageal atresia and/or tracheo-esophageal fistula, with phenotype associated with inactivation of counterpart human gene for comparisonSHHFOXF1GLI2GLI3NOGGINSOX2
Genes (5): SHH GLI2 SOX2 FOXF1 GLI3
